Paper: PMC6071641
Gene lists read by software from the paper's tables and supplementary files (Rummagene). Names were converted to human gene symbols, whatever the organism studied; row order is not kept.

Column: supp_gr.234229.118_Supplemental_Table_S5.csv--Unnamed_1
Caption: Supplemental Material
Genes (87): APOBEC3F BNIP3L PLSCR1 IRF6 BST2 ADAR IRF7 IFI44L XAF1 HERC5 GBP1 RNASEL RSAD2 PSMB8 KCNJ8 ZC3HAV1 IL23A IFI27 HLA-E STAT2 EGR1 HLA-C IFITM2 TRIM56 JAK1 OAS3 IRF9 LYST ITGAX RIOK3 OAS1 IRF1 PML CD40 OAS2 HLA-G DNAJC3 IFI35 FAM111A ISG15 IFITM3 APOBEC3D SERINC3 HLA-B IFIT2 OPRK1 OASL DMBT1 DDX60 IFI44 DDIT4 IFNK IRF2 SERINC5 IFITM1 F2RL1 PTPRC RIGI DHX58 IFIH1 IFIT1B HLA-F PRF1 TRIM5 IFNL2 ABCC9 IFIT3 MX2 TRIM22 TICAM2 EIF2AK2 MYD88 IFI6 STAT1 GBP2 ISG20 NLRC5 SAMHD1 GBP3 FCN3 HLA-A SP100 TRIM34 SPON2 IFIT1 IFIT5 MX1
